Paper: PMC5787515
Source: Rummagene, which extracts columns of genes from supplementary tables. Genes are given as human symbols even where the study used another organism, and not in the table's order.

Column: oncotarget-09-83.nxml--Gene_name
Caption: The top **2**  Top 20 most fast-evolving genes in each of three comparable groupsISCUUVR8TLR4IL17DPOLR2GVMA21CD93TRIM71TGFBICFHR1UBALD2IRF4TMSB10PCGF1PEA15C2TRAF6TMEM203SPAG7NLRP3Gene nameMUCIN1CHGBMARCOPODXL2MEIS1EPHA3MACROD1NOTCH 2CFHL4SALL1AMYT1ACD79aMAP3K5IL2RBHDRNLRC3CALCACASP8AP2MAP7D2ANFKBIZIL13RA1LTATERFASPP1CRFB2NTRK2ASTYXL1IFIT15IL20RACD79BPOLKIL21CRFB1IL15LIL1FMAIL12ACOI4A3THNSL2CRFB6
Genes (43): LTA VMA21 THNSL2 IRF4 SPP1 TMEM203 CFHR1 CFHR4 IL17D MACROD1 UBALD2 POLR2G CALCA PCGF1 CASP8AP2 TRIM71 NFKBIZ MEIS1 IL13RA1 IL20RA STYXL1 MAP3K5 ISCU IL21 CD79B NLRP3 PEA15 SPAG7 IL12A TGFBI CHGB EPHA3 CD93 NLRC3 TMSB10 TLR4 C2 PODXL2 TRAF6 MARCO POLK IL2RB GATA3
